Paper: PMC5793174
Gene lists read by software from the paper's tables and supplementary files (Rummagene). Names were converted to human gene symbols, whatever the organism studied; row order is not kept.

Column: genes-09-00021.nxml--Gene_name
Caption: one autosomal recessive cone-rod dystrophy (CRD) family, one achromatopsia (Figure 1 and Figure 2, **Table 1**)  Assessment of sequence variants identified in this studyType of EvidenceSNRNP200DHX32ZNF513DSCAML1EP300FDFT1NDRG4OTOGLSYTL4TMED7GPR45
Genes (11): FDFT1, TMED7, GPR45, DHX32, NDRG4, OTOGL, SNRNP200, ZNF513, DSCAML1, EP300, SYTL4
